Source: Rummagene, which extracts columns of genes from supplementary tables. Genes are given as human symbols even where the study used another organism, and not in the table's order.

Genes (26): ATF5, BBS2, CEBPD, CLU, COL6A2, CYP51A1, FOLR1, ICOSLG, IFI30, ITIH5, JUP, MGP, MVP, PCMT1, PCOLCE, PIGX, RAB3IL1, RBBP6, RLF, RNF19A, SERPING1, SETD2, SLC25A6, TBX2, UCP3, ZC3H11A
Column: ijms-19-01208.nxml--p-
Caption: high significant correlation coefficients (from 0.643 to 0.928) for most of the analysed genes (**Table 5**)  The validation results obtained between the correlation of RNA-seq and qPCR data for differentially expressed genesMGPBBS2PCOLCECOL6A1TBX2XPO1

Genes (6): BBS2, COL6A1, MGP, PCOLCE, TBX2, XPO1
Column: ijms-19-01208.nxml--Gene

Paper: PMC5979540
